Source: Rummagene, which extracts columns of genes from supplementary tables. Genes are given as human symbols even where the study used another organism, and not in the table's order.

Genes (9): ACSL1, ADGRL4, BIRC3, CLC, CREM, FGG, S100A9, THBD, TPD52L1
Column: v1.xml-Table_3-Unnamed_0

Paper: PMC3836269
